Source: Rummagene, which extracts columns of genes from supplementary tables. Genes are given as human symbols even where the study used another organism, and not in the table's order.

Genes (1668): AAK1, AARS1, AASDHPPT, ABCD3, ABCE1, ABCF2, ABHD12, ABHD16A, ABLIM1, ACACA, ACAD9, ACADVL, ACAT1, ACBD5, ACIN1, ACLY, ACOT1, ACOT2, ACSL3, ACSL5, ACTB, ACTC1, ACTG1, ACTN1, ACTN4, ACTR2, ACTR3, ADAR, ADD1, ADD3, ADGB, ADIRF, ADK, ADNP, ADSL, ADSS2, AFAP1, AFAP1L2, AFDN, AFF4, AFTPH, AGFG1, AGK, AGL, AGPAT5, AHCTF1, AHCY, AHNAK, AHNAK2, AHR, AHSA1, AIMP2, AIP, AJUBA, AK2, AKAP1, AKAP12, AKAP13, AKAP8L, AKR1A1, AKR1B1, AKR1C1, AKR1C3, AKT1S1, ALDH16A1, ALDH1A3, ALDH2, ALDH3A1, ALDH3A2, ALDH9A1, ALDOA, ALG10, AMFR, AMPD2, AMPD3, ANK3, ANKHD1, ANKLE2, ANKRD17, ANKS4B, ANLN, ANXA1, ANXA10, ANXA11, ANXA2, ANXA4, ANXA5, ANXA8L1, AP1G1, AP2A1, AP3B1, AP3D1, API5, APLP2, APP, APRT, ARCN1, ARF3, ARFGAP1, ARFGAP2, ARFGAP3, ARFGEF1, ARFGEF2, ARFIP1, ARHGAP1, ARHGAP12, ARHGAP17, ARHGAP18, ARHGAP21, ARHGAP27, ARHGAP29, ARHGAP35, ARHGAP5, ARHGDIA, ARHGDIB, ARHGEF1, ARHGEF16, ARHGEF18, ARHGEF28, ARHGEF7, ARID1A, ARID1B, ARID3B, ARL6IP5, ARPC1B, ARPC2, ARPC3, ARPC4, ARPIN, ASAP1, ASL, ASNS, ASPH, ASPM, ATAD3A, ATIC, ATP1A1, ATP2A2, ATP5F1A, ATP5F1B, ATP5F1C, ATP5MF-PTCD1, ATP5PB, ATP5PD, ATP5PO, ATP6V0A4, ATP6V1A, ATXN2L, AVEN, AVL9, BACH1, BAG3, BAIAP2, BAIAP2L1, BAZ1B, BAZ2B, BBX, BCAR1, BCAR3, BCL10, BCL9L, BCLAF1, BICD2, BLOC1S4, BPNT1, BRCA1, BRD4, BROX, BTF3, BUD13, BUD31, BZW1, BZW2, C1orf116, C1orf52, C9orf78, CACTIN, CACUL1, CACYBP, CALD1, CALR, CAMK2D, CAMSAP1, CAMSAP2, CAMSAP3, CAND1, CANX, CAP1, CAPG, CAPN1, CAPN2, CAPNS1, CAPZA1, CAPZA2, CAPZB, CARD6, CARMIL1, CARS1, CASP1, CASP2, CASP4, CAST, CAT, CAV1, CAVIN1, CBL, CBR1, CBX3, CCAR1, CCAR2, CCDC25, CCDC47, CCDC6, CCDC85C, CCDC88A, CCNB1, CCNK, CCT2, CCT3, CCT4, CCT5, CCT6A, CCT7, CCT8, CD2AP, CD59, CDC37, CDC42BPB, CDC5L, CDC73, CDK1, CDK12, CDKN2AIP, CDV3, CEP152, CEP170, CEP170B, CEP97, CERS2, CERS5, CERS6, CFDP1, CFL1, CGN, CHAF1B, CHAMP1, CHD3, CHD4, CHD8, CHERP, CHMP4B, CHMP5, CHORDC1, CIAPIN1, CIC, CIP2A, CKAP5, CKS1B, CLIC1, CLINT1, CLMN, CLTC, CMBL, CNN2, CNN3, CNOT1, CNOT12, CNOT2, COASY, COBLL1, COG1, COG3, COL17A1, COPA, COPB1, COPB2, COPG1, COPG2, COPS7A, COPS8, COPZ1, CORO1B, CORO1C, COXFA4, CPLANE1, CPNE1, CPNE3, CPSF4, CPSF6, CPSF7, CPT1A, CRACD, CRIP1, CRIP2, CROCC, CRTC3, CRYBG1, CRYBG2, CRYBG3, CS, CSDE1, CSE1L, CSNK1A1, CSRP1, CSTF1, CSTF2, CTDP1, CTNNA1, CTNNB1, CTNND1, CTPS1, CTSB, CTSZ, CTTN, CUL4B, CYB5B, CYB5R3, CYFIP1, CYP51A1, DARS1, DBNL, DCD, DCP1A, DCP1B, DCTN2, DCTN4, DDC, DDX1, DDX10, DDX17, DDX18, DDX39B, DDX3X, DDX42, DDX46, DDX47, DDX5, DDX6, DDX60, DENR, DERL1, DFFA, DHCR24, DHCR7, DHRS3, DHX15, DHX29, DHX38, DHX9, DIAPH1, DIAPH2, DICER1, DIDO1, DIP2B, DIS3, DLG1, DLGAP5, DNAH10, DNAJB1, DNAJC7, DNM1L, DNMBP, DOCK1, DOCK5, DOK1, DPY19L1, DPYSL2, DSC1, DSG1, DSG2, DSG3, DST, DSTN, DTNBP1, DTX3L, DVL2, DVL3, DYNC1H1, DYNC1I2, DYNC1LI1, DYNC1LI2, DYNLL1, EBAG9, EBP, ECHDC1, ECHS1, ECPAS, EDC4, EEF1A1, EEF1B2, EEF1D, EEF1G, EEF2, EFHD2, EGFR, EHBP1, EHBP1L1, EHD1, EHD2, EHD4, EI24, EIF2A, EIF2S2, EIF3A, EIF3C, EIF3CL, EIF3D, EIF3E, EIF3G, EIF3H, EIF3J, EIF3K, EIF3L, EIF4A1, EIF4B, EIF4EBP1, EIF4G1, EIF4G2, EIF4G3, EIF4H, EIF5, EIF5A, EIF5B, ELF1, ELOA, ELOVL1, ELP1, ELP4, EMD, EML3, EML4, EMSY, ENAH, ENO1, ENSA, EP400, EPB41L1, EPB41L2, EPHA2, EPHX1, EPN1, EPRS1, EPS15, EPS15L1, EPS8, EPS8L2, ERBIN, ERCC6L, ERF, ERMP1, ERO1A, ERP29, ERRFI1, ESF1, ESYT1, ESYT2, ETF1, ETFB, EXOC1, EXOC3, EXOC4, EXOSC10, EYA3, EZR, FABP5, FAM114A1, FAM114A2, FAM120A, FAM50A, FARSB, FASN, FAU, FBL, FBP1, FDPS, FEN1, FERMT1, FERMT3, FHIP2A, FHOD1, FIGNL1, FILIP1L, FIP1L1, FKBP15, FKBP4, FKBP5, FLII, FLNA, FLNB, FLYWCH2, FMR1, FN3KRP, FNBP1, FNBP1L, FNDC3A, FOXK1, FRG1, FSCN1, FST, FTSJ3, FUBP1, FUBP3, FUS, FXR1, FXR2, FYB1, G3BP1, G6PD, GAK, GALE, GALNT2, GANAB, GAPDH, GAPVD1, GART, GATAD2A, GATAD2B, GBE1, GBP4, GBP6, GCC1, GCLC, GCN1, GDI1, GDI2, GEMIN5, GFPT1, GGA2, GIGYF2, GIT1, GJB2, GLOD4, GLRX3, GLS, GLUD1, GLUL, GMPS, GNAI1, GNAI2, GNAI3, GNAS, GNB2, GNE, GNL3, GOLGA3, GOLGA4, GOLGA5, GOLGB1, GORASP2, GOT2, GPATCH1, GPATCH8, GPD2, GPI, GPRC5A, GPX4, GRHL2, GSN, GSPT1, GSPT2, GSR, GSTCD, GSTK1, GSTO1, GSTP1, GTF2A1, GTF2F1, GTF2F2, GTF2I, GTF3C4, GYG1, H1-0, H1-2, H1-3, H1-4, H1-5, H2AC18, H2AC6, H2BC14, H2BC15, H2BC21, H3C1, H3C15, H4C1, HACD3, HADHA, HADHB, HARS1, HAT1, HAUS6, HBS1L, HCCS, HCFC1, HCLS1, HDAC1, HDAC7, HDGF, HDLBP, HEXIM1, HGS, HINT1, HK1, HKDC1, HMGB1, HMGB3, HMX3, HNRNPA1, HNRNPA2B1, HNRNPA3, HNRNPAB, HNRNPC, HNRNPD, HNRNPDL, HNRNPF, HNRNPH1, HNRNPH2, HNRNPH3, HNRNPK, HNRNPL, HNRNPM, HNRNPR, HNRNPU, HNRNPUL1, HNRNPUL2, HP1BP3, HRNR, HS1BP3, HSD17B12, HSP90AA1, HSP90AB1, HSP90B1, HSPA1A, HSPA4, HSPA4L, HSPA5, HSPA8, HSPA9, HSPB1, HSPD1, HSPE1, HSPH1, HTATSF1, IARS1, IARS2, IDH1, IDH2, IFI16, IFIT1, IFIT3, IGBP1, IGFBP1, IGFBP3, IK, ILF2, ILF3, ILK, INF2, INPP4B, INPP5D, INPP5F, INTS1, IPO5, IPO7, IPO9, IQGAP1, IRAK1, IRAK4, IREB2, IRF2BP2, IRF2BPL, IRF6, IRS1, IRS2, ISG15, IST1, ITCH, ITGB1, ITGB4, ITPA, ITPK1, ITPKC, ITPR3, ITPRID2, ITSN1, JPT1, JPT2, JUNB, KARS1, KDELR1, KDM2A, KDM3B, KEAP1, KHDRBS1, KHSRP, KIAA1217, KIAA1671, KIF11, KIF13B, KIF23, KIF5B, KLC2, KLF5, KMT2A, KMT2B, KNL1, KPNA1, KPNA4, KPNA6, KPNB1, KPRP, KTN1, L3MBTL2, LAD1, LARP1, LARP1B, LARP4B, LARS1, LASP1, LBR, LCLAT1, LCP1, LDHA, LDLRAP1, LEMD3, LGALS3, LGALS4, LGALSL, LIMA1, LIMCH1, LIMD1, LIN54, LMAN2, LMCD1, LMNA, LMO7, LMTK2, LPCAT3, LPGAT1, LPP, LPXN, LRBA, LRPPRC, LRRC59, LRRC8A, LRRFIP1, LSM14A, LTA4H, LUM, LUZP1, LYPLA1, LYPLA2, LYZ, MACF1, MACROH2A1, MAGED2, MAGOHB, MAP2K1, MAP2K2, MAP4, MAP7, MAP7D1, MAPK1, MAPK8IP3, MAPRE1, MARCKS, MARK2, MARS2, MAST4, MATR3, MAVS, MBNL1, MBOAT7, MCCC1, MCCC2, MCM5, MDC1, MDH1, MDH2, MDK, MED1, MED15, MEF2D, MFAP1, MGA, MGST1, MGST3, MIA2, MICAL3, MICALL1, MICALL2, MIDEAS, MIF, MIPEP, MISP, MKI67, MPRIP, MPST, MRE11, MRPL35, MRPL37, MRPL38, MRPL47, MRPS14, MRTFB, MSH3, MSN, MSRA, MSTO1, MT-ND4, MTA1, MTA2, MTCH2, MTDH, MTHFD1, MTMR12, MTMR6, MTOR, MTREX, MTUS1, MUC13, MVP, MYBBP1A, MYH14, MYH9, MYL6, MYLK, MYO1A, MYO1B, MYO1C, MYO1D, MYO1E, MYO6, MYO9B, MYOF, N4BP1, NAA15, NAA25, NAA30, NAA50, NAB1, NACA, NACC1, NAMPT, NAP1L1, NAP1L4, NARS1, NASP, NAT10, NBN, NCAPG, NCAPH, NCK1, NCK2, NCKAP1, NCOA3, NCOA6, NCOR1, NCOR2, NDC1, NDRG1, NDUFA10, NDUFA9, NDUFB9, NDUFS8, NECAP2, NEDD1, NEDD9, NELFA, NELFE, NFATC2, NFKB1, NFKBIE, NFRKB, NHERF1, NHLRC2, NHSL1, NHSL3, NIBAN2, NIF3L1, NIPBL, NIT2, NLRP2, NME1-NME2, NME2, NOC2L, NOL11, NONO, NOP2, NOP56, NOP58, NOSIP, NOTCH2, NOXA1, NPEPPS, NPM1, NQO1, NR3C1, NSFL1C, NSUN2, NT5DC1, NUCLEOLIN, NUDC, NUDCD1, NUDCD3, NUDT21, NUDT4, NUDT5, NUFIP2, NUMA1, NUMB, NUP153, NUP155, NUP205, NUP214, NUP50, NUP62, NUP88, NUP98, OAS1, OAS2, OAS3, OCIAD2, OGA, OLA1, ORC3, OSBP, OSBPL3, P4HB, PA2G4, PABIR2, PABPC1, PABPC4, PACS1, PACSIN2, PAFAH1B1, PAICS, PAIP1, PAK2, PAK4, PALLD, PALM2AKAP2, PALMD, PAPOLA, PAPSS1, PARD3, PARP1, PARP4, PARP9, PATJ, PATL1, PAXBP1, PC, PCBP1, PCBP2, PCCA, PCCB, PCF11, PCID2, PCIF1, PCK2, PCM1, PCMT1, PCNA, PCNP, PDAP1, PDCD4, PDCD6IP, PDHB, PDIA3, PDIA4, PDIA6, PDLIM1, PDLIM5, PDLIM7, PDS5A, PDS5B, PDXDC1, PDZD2, PEA15, PEBP1, PECR, PES1, PEX11B, PFKFB2, PFKL, PFKM, PFKP, PFN1, PGAM1, PGD, PGK1, PGM1, PHACTR4, PHB1, PHB2, PHC3, PHF3, PHGDH, PHKA1, PICALM, PIP4K2C, PKM, PKN2, PKP1, PKP2, PKP3, PLEC, PLEKHA1, PLEKHA5, PLIN3, PLRG1, PLS1, PLS3, PML, POF1B, POFUT1, POLD1, POLD3, POM121C, POP1, PPA1, PPFIBP1, PPIA, PPIB, PPIL4, PPIP5K2, PPM1G, PPME1, PPP1CA, PPP1CB, PPP1R10, PPP1R12A, PPP1R13B, PPP1R13L, PPP1R18, PPP1R2, PPP2R1A, PPP2R2A, PPP2R5D, PPP3CA, PPP4R3A, PPP6R1, PPP6R2, PPP6R3, PRAG1, PRCC, PRDX1, PRDX2, PRDX3, PRDX5, PRDX6, PREPL, PRKAA1, PRKAB1, PRKAR2A, PRKCD, PRKDC, PRMT2IP, PRPF3, PRPF31, PRPF40A, PRPF6, PRPF8, PRPS1, PRRC1, PRRC2A, PRRC2B, PRRC2C, PSAP, PSMC1, PSMC2, PSMD12, PSMD13, PSMD14, PSMD3, PSME1, PSME2, PSME3, PSME3IP1, PSME4, PSPC1, PTBP1, PTGES, PTK2, PTK2B, PTPN1, PTPN11, PTPN12, PTPN23, PUF60, PUM1, PUS7, PXMP4, PXN, PYGB, PYGL, PYM1, RAB10, RAB11A, RAB11FIP1, RAB11FIP5, RAB14, RAB1A, RAB1B, RAB27B, RAB32, RAB3GAP1, RAB3GAP2, RAB5A, RAB6A, RAB7A, RABGAP1, RABGEF1, RAC1, RACGAP1, RACK1, RAD50, RAF1, RAI1, RAI14, RALB, RALY, RAN, RANBP1, RANBP2, RANBP3, RANGAP1, RAPH1, RARS1, RASAL2, RBBP4, RBBP6, RBM10, RBM12, RBM14, RBM17, RBM22, RBM25, RBM26, RBM27, RBM33, RBM39, RBM5, RBMX, RCC2, RDH11, RELCH, REPS1, RER1, RETSAT, RFC4, RHOC, RIC8A, RIN1, RIOK3, RIPK2, RNF214, RNH1, RNMT, RNPEP, RNPS1, RO60, ROCK2, RPA1, RPAP3, RPL10, RPL10A, RPL11, RPL12, RPL13, RPL13A, RPL14, RPL15, RPL17, RPL18, RPL18A, RPL19, RPL21, RPL22, RPL23, RPL23A, RPL24, RPL26, RPL27, RPL27A, RPL28, RPL29, RPL3, RPL30, RPL32, RPL34, RPL35, RPL35A, RPL36, RPL36A, RPL37A, RPL39, RPL4, RPL5, RPL6, RPL7, RPL7A, RPL8, RPL9, RPLP0, RPLP1, RPLP2, RPN1, RPRD2, RPS11, RPS12, RPS13, RPS15, RPS15A, RPS16, RPS17, RPS18, RPS19, RPS2, RPS20, RPS21, RPS23, RPS24, RPS25, RPS26, RPS27A, RPS29, RPS3, RPS3A, RPS4X, RPS5, RPS6, RPS6KA1, RPS6KA3, RPS7, RPS8, RPS9, RPSA, RRBP1, RREB1, RRP12, RSBN1L, RSF1, RSL1D1, RSRC2, RTN4, RUVBL1, S100A10, S100A11, S100A13, S100A16, S100A2, S100A4, S100A6, S100A7, SACK1B, SACK1H, SAFB, SAFB2, SAMD9, SAMD9L, SAMHD1, SAP130, SAP30BP, SART1, SART3, SBNO1, SCAF11, SCAF4, SCD, SCEL, SCFD1, SCRIB, SCYL1, SCYL2, SDCBP, SDHA, SEC16A, SEC23IP, SEC24B, SEC31A, SEC61A1, SELENOI, SELENOT, SEMG1, SERBP1, SERPINB1, SERPINB12, SERPINB2, SERPINB3, SERPINB5, SERPINH1, SF1, SF3A1, SF3A3, SF3B1, SF3B2, SFPQ, SGPL1, SH2D3C, SH2D4A, SH3BP1, SH3GL1, SH3GLB1, SH3GLB2, SH3KBP1, SH3PXD2B, SHANK2, SHB, SHC1, SHMT2, SHROOM3, SHTN1, SIN3A, SIPA1L3, SIX4, SKP1, SLC25A1, SLC25A11, SLC25A13, SLC25A24, SLC25A3, SLC25A5, SLC25A6, SLC2A1, SLC30A7, SLC3A2, SLC66A3, SLK, SLU7, SMAD3, SMAP1, SMARCA4, SMARCA5, SMG7, SMG9, SMPD4, SNAP29, SNCA, SNCG, SND1, SNRNP200, SNRNP70, SNRPA1, SNRPD1, SNRPD3, SNRPE, SNW1, SNX1, SNX18, SNX2, SNX4, SNX5, SNX6, SNX8, SNX9, SON, SORBS3, SOWAHC, SP100, SPAG9, SPATS2L, SPEN, SPINT2, SPR, SPRR1B, SPTAN1, SPTBN1, SPTBN2, SPTLC2, SQOR, SQSTM1, SRI, SRP14, SRP54, SRP68, SRPRA, SRRM2, SRSF11, SRSF2, SRSF3, SRSF7, SSB, SSH1, SSH3, SSR3, SSRP1, ST13, STAM, STAM2, STAMBP, STAMBPL1, STAT1, STAT2, STAT3, STAT6, STAU1, STBD1, STEEP1, STIM1, STING1, STIP1, STK10, STK24, STK26, STK3, STMN1, STON2, STRAP, STRBP, STRIP1, STRN, STRN3, STRN4, STT3A, STT3B, STX5, STXBP5, SUB1, SUCLG1, SUCLG2, SUGP1, SUGP2, SUGT1, SULT1A1, SULT1A3, SUPT16H, SURF4, SVIL, SWAP70, SYAP1, SYK, SYNCRIP, SYNJ2, SYNRG, TAB1, TAB2, TACC1, TACC2, TACC3, TAF15, TAF6, TAF9B, TAGLN2, TALDO1, TANC1, TAOK3, TARDBP, TARS1, TASOR, TBC1D15, TBC1D2, TBC1D22B, TBC1D5, TBCB, TCERG1, TCF20, TCOF1, TCP1, TECR, TES, TEX264, TFCP2, TFIP11, TFRC, TGM2, THG1L, THOC2, THRAP3, TIMP3, TJP1, TJP2, TKFC, TKT, TLN1, TMCO1, TMEM109, TMEM201, TMEM209, TMEM263, TMEM33, TMOD3, TMPO, TMSB10, TMSB4X, TMT1A, TMT1B, TMX2, TNIK, TNRC6B, TNS3, TNS4, TOM1L2, TOMM40, TOMM70, TOP1, TOR1AIP1, TOX4, TP53BP1, TP53BP2, TPD52, TPD52L1, TPD52L2, TPI1, TPR, TPT1, TPX2, TRAP1, TRAPPC6B, TRIM25, TRIM28, TRIM29, TRIM33, TRIM47, TRIM7, TRIOBP, TRIP10, TRIP4, TRIP6, TRMT6, TSC1, TSPO, TTF2, TTK, TTLL12, TTN, TUBA1B, TUBA1C, TUBA4A, TUBB, TUBB4B, TUBB8, TUBG1, TUBGCP2, TUFM, TWF1, TWF2, TXN, TXNDC12, TXNDC5, TXNL1, TXNRD1, U2SURP, UBA1, UBA2, UBA6, UBAP1, UBAP2, UBAP2L, UBE2M, UBE2V1, UBE3C, UBFD1, UBN2, UBQLN4, UBR4, UBXN4, UBXN6, UBXN7, UGDH, UGT1A10, UNC13D, UNC45A, UNC93B1, UNK, UPP1, UQCRC1, UQCRC2, UQCRQ, URI1, USO1, USP10, USP14, USP15, USP22, USP7, USP8, USP9X, UTP14A, UTRN, VAPA, VAPB, VARS1, VASP, VAT1, VAV2, VCL, VCP, VCPIP1, VDAC1, VDAC2, VDAC3, VGLL1, VIL1, VILL, VIM, VIPAS39, VKORC1L1, VPS11, VPS13C, VPS35, VPS4B, VPS51, VPS72, VWA5A, WAPL, WARS1, WASF2, WASHC2A, WASHC2C, WASHC4, WASHC5, WASL, WBP11, WBP4, WDHD1, WDR1, WDR11, WDR33, WDR44, WDR70, WIPF2, WIPI1, WIPI2, WIZ, WNK1, WWTR1, XAB2, XPO1, XPO5, XPO7, XRCC1, XRCC5, XRCC6, XRN1, XRN2, YAP1, YARS1, YEATS2, YLPM1, YWHAE, YWHAQ, YWHAZ, ZBTB4, ZC3H11A, ZC3H14, ZC3H15, ZC3H18, ZC3H4, ZC3HAV1, ZCCHC8, ZDBF2, ZFPL1, ZFR, ZFYVE16, ZMPSTE24, ZMYND8, ZNF148, ZNF185, ZNF207, ZNF217, ZNF318, ZNF598, ZNF638, ZNF687, ZRANB2, ZW10, ZYX
Column: media-1.xlsx-Pancreatic_Cell_Line-GENE

Paper: PMC10942467
